Paper: PMC6279415
Gene lists read by software from the paper's tables and supplementary files (Rummagene). Names were converted to human gene symbols, whatever the organism studied; row order is not kept.

Column: koni-07-12-1460298.nxml--Official
Caption: CD3E, CD3G, CD8A, CD8B, ranking in the top 10% of the abovementioned patient population (**Table 1**)  Immunological profiling of an urothelial carcinoma case by RNA-seqSymbolADORA2ABTLACCL2CCR2CD27CD274CD28CD3DCD3ECD3GCD40CD40LGCD68CD8ACD8BCXCR6DDX58GZMAICOSLGIFNGIL10LAG3MX1PDCD1PDCD1LG2PRF1STAT1TNFRSF14VSIR
Genes (29): CD3G, CD8B, CD40LG, GZMA, PDCD1LG2, MX1, CCL2, BTLA, CD3D, ICOSLG, VSIR, LAG3, CD68, RIGI, CD8A, PDCD1, CD274, ADORA2A, CD3E, PRF1, CD40, IL10, TNFRSF14, CD27, STAT1, CCR2, CXCR6, CD28, IFNG
